Paper: PMC4823621
Source: Rummagene, which extracts columns of genes from supplementary tables. Genes are given as human symbols even where the study used another organism, and not in the table's order.

Column: IJBMS-19-89.nxml--CD_markers
Caption: 2. The percentages of different cell populations in the second passage are summarized in **Table 1**  The percentages of umbilical cord blood mesenchymal stem cells expressed the CD marker in extract-or bFGF-treated cultures compared to the negative controlCD44CD105CD106CD90CD34CD144
Genes (5): CDH5, CD44, VCAM1, CD34, THY1
